Paper: PMC12403135
Gene lists read by software from the paper's tables and supplementary files (Rummagene). Names were converted to human gene symbols, whatever the organism studied; row order is not kept.

Column: pnas.2505884122.sd01.xlsx-Sheet1-Gene_symbol; pnas.2505884122.sd01.xlsx-Sheet1-Gene
Genes (14): PHLDB3 MUC16 AP3D1 LENG9 KDM6B CEACAM16 LONP1 UHRF1 TIMM50 CAMSAP3 ZNF607 NKPD1 HTR2A CC2D1A
